Paper: PMC11765000
Gene lists read by software from the paper's tables and supplementary files (Rummagene). Names were converted to human gene symbols, whatever the organism studied; row order is not kept.

Column: ijms-26-00515.nxml-Table_1-Biomarker_Target
Genes (27): CCK CSF1R CXCL12 CXCL16 CXCR2 DAP3 EZH2 GATA6 GSK3B IDO1 IL10 IL1B KDR KLRC1 KLRK1 KRAS MYC NAMPT NCR3 NT5E PTK2 PVR ROBO1 STING1 TIGIT TMPRSS11D ULBP2
